Paper: PMC11681701
Source: Rummagene, which extracts columns of genes from supplementary tables. Genes are given as human symbols even where the study used another organism, and not in the table's order.

Column: 40168_2024_1987_MOESM2_ESM.pdf-0-TTN
Genes (9): ANKRD36C APC DNAH5 FAT4 HYDIN MUC16 MUC17 OBSCN SYNE1

Column: 40168_2024_1987_MOESM13_ESM.xlsx-Sheet1-Table_S10_Transcriptome_sequencing_showed_differential_expressed_genes_between_RCC_and_LCC_in_multi-omics_WES_RNA-seq_cohort
Genes (288): ACAP1 ACSL6 ADAM23 ADAMTSL4 ADCY1 ADGRF1 ADGRV1 AGT ALPP ANO1 ANO2 ANXA10 ANXA8 APLP1 APOBEC3A APOC1 APOE AQP6 AREG ARK2C ARX AVPR2 BCL2L2-PABPN1 BEX1 C5orf46 C7 CA9 CAB39L CACNA1A CACNG4 CAMK2N2 CAPN12 CCL18 CCL25 CCN5 CD109 CD163 CD70 CECR2 CHRM4 CHST6 CILP CKMT2 CLDN10 CLDN18 CLDN8 CLEC4E CLEC5A COL16A1 COX6B2 CRABP2 CREG2 CTTNBP2 CYP1B1 CYP21A2 CYP2W1 DLX3 DNAAF3 DNAH2 DNER DPY19L2 DPYD DRD2 DUSP4 EBF2 EDN2 EMX1 EPHB6 ERC2 ERMN ERP27 FABP3 FBLL1 FBLN7 FBXO39 FBXW10B FCGR1A FCGR3A FGF11 FGF19 FLRT1 FOLR1 FOXC2 FREM2 GABRA3 GABRP GCNT2 GFI1B GFRA1 GGH GJB5 GOLGA8H GPR27 GRAMD1B GRIP2 GSDMC HK3 HMX3 HOXB13 HOXB2 HOXC4 HOXC5 HOXC6 HOXC8 HOXC9 HS3ST4 HSD17B3 HSPB3 HTR2B HYAL1 IFITM10 IFNE IGF2 IGF2BP1 IGFL2 IL1RN ITGA10 ITGAM JAKMIP3 JSRP1 KCNAB1 KCNE1 KCNQ3 KIAA2012 KL KLK7 KLRC2 KRT16 KRT17 KRT6A KRT6B KRT6C LDLRAD2 LILRB3 LMO4 LONRF2 LRAT LRRC10B LRRTM1 LTF LYZ MAOB MAPT MARCO MEIS2 MIA MILR1 MME MTCL1 MUC16 MUC5AC MUC6 MYH7B MYRF NEFL NFATC1 NKD1 NKX3-1 NLRP3 NMNAT2 NMUR2 NOTUM NR1H4 NTN5 NTRK2 NTSR1 NXF3 NXPH4 OLR1 ONECUT3 OTC PADI3 PALM3 PAX6 PCDH19 PCDH7 PDE10A PDGFRL PHYHIP PKDCC PKHD1 PLA2G3 PLA2G4A PLCXD3 PLK2 PNCK PNPLA3 POU2AF3 POU3F3 POU5F1B PRAC1 PRAC2 PRDM16 PRDM8 PRKCG PROM2 PSCA PSD PTAFR PYY RAB27B RARRES1 RASGEF1A ROBO3 RPS6KA6 RTN4RL1 S100A4 SACK1A SAXO3 SCN2A SCNN1D SERPINA3 SERPINA5 SERPINB2 SERPINB5 SFRP2 SHOX2 SIGLEC1 SIGLEC15 SLC11A1 SLC13A3 SLC14A1 SLC16A7 SLC18A1 SLC1A3 SLC25A21 SLC26A2 SLC26A9 SLC28A3 SLC2A5 SLC30A2 SLC47A2 SLC4A11 SLC5A10 SLC6A14 SLIT2 SNAP25 SNX22 SOX15 SOX8 SP6 SPATA18 SPON1 SPP1 SRPX STAC STEAP4 SULT1C2 SUSD2 SYN3 SYT1 SYT7 SYT8 TFAP2A TFF2 TGFB3 TGFBR3L TLE6 TLX2 TMEM151A TMEM252 TMEM72 TNFRSF6B TNFSF9 TNNI2 TNNT1 TRIB2 TRIM7 TRPV4 TRPV6 TSHZ2 TTC9B TYMP UCHL1 ULBP2 UNC80 UPK1A UPK2 UPK3A VENTX VSTM2L WNT9A ZBED2 ZBTB10 ZFHX4 ZG16 ZNF618 ZNF804A

Column: 40168_2024_1987_MOESM13_ESM.xlsx-Sheet1-Unnamed_1
Genes (287): ACAP1 ACSL6 ADAM23 ADAMTSL4 ADCY1 ADGRF1 ADGRV1 AGT ALPP ANO1 ANO2 ANXA10 ANXA8 APLP1 APOBEC3A APOC1 APOE AQP6 AREG ARK2C ARX AVPR2 BCL2L2-PABPN1 BEX1 C5orf46 C7 CA9 CAB39L CACNA1A CACNG4 CAMK2N2 CAPN12 CCL18 CCL25 CCN5 CD109 CD163 CD70 CECR2 CHRM4 CHST6 CILP CKMT2 CLDN10 CLDN18 CLDN8 CLEC4E CLEC5A COL16A1 COX6B2 CRABP2 CREG2 CTTNBP2 CYP1B1 CYP21A2 CYP2W1 DLX3 DNAAF3 DNAH2 DNER DPY19L2 DPYD DRD2 DUSP4 EBF2 EDN2 EMX1 EPHB6 ERC2 ERMN ERP27 FABP3 FBLL1 FBLN7 FBXO39 FBXW10B FCGR1A FCGR3A FGF11 FGF19 FLRT1 FOLR1 FOXC2 FREM2 GABRA3 GABRP GCNT2 GFI1B GFRA1 GGH GJB5 GOLGA8H GPR27 GRAMD1B GRIP2 GSDMC HK3 HMX3 HOXB13 HOXB2 HOXC4 HOXC5 HOXC6 HOXC8 HOXC9 HS3ST4 HSD17B3 HSPB3 HTR2B HYAL1 IFITM10 IFNE IGF2 IGF2BP1 IGFL2 IL1RN ITGA10 ITGAM JAKMIP3 JSRP1 KCNAB1 KCNE1 KCNQ3 KIAA2012 KL KLK7 KLRC2 KRT16 KRT17 KRT6A KRT6B KRT6C LDLRAD2 LILRB3 LMO4 LONRF2 LRAT LRRC10B LRRTM1 LTF LYZ MAOB MAPT MARCO MEIS2 MIA MILR1 MME MTCL1 MUC16 MUC5AC MUC6 MYH7B MYRF NEFL NFATC1 NKD1 NKX3-1 NLRP3 NMNAT2 NMUR2 NOTUM NR1H4 NTN5 NTRK2 NTSR1 NXF3 NXPH4 OLR1 ONECUT3 OTC PADI3 PALM3 PAX6 PCDH19 PCDH7 PDE10A PDGFRL PHYHIP PKDCC PKHD1 PLA2G3 PLA2G4A PLCXD3 PLK2 PNCK PNPLA3 POU2AF3 POU3F3 POU5F1B PRAC1 PRAC2 PRDM16 PRDM8 PRKCG PROM2 PSCA PSD PTAFR PYY RAB27B RARRES1 RASGEF1A ROBO3 RPS6KA6 RTN4RL1 S100A4 SACK1A SCN2A SCNN1D SERPINA3 SERPINA5 SERPINB2 SERPINB5 SFRP2 SHOX2 SIGLEC1 SIGLEC15 SLC11A1 SLC13A3 SLC14A1 SLC16A7 SLC18A1 SLC1A3 SLC25A21 SLC26A2 SLC26A9 SLC28A3 SLC2A5 SLC30A2 SLC47A2 SLC4A11 SLC5A10 SLC6A14 SLIT2 SNAP25 SNX22 SOX15 SOX8 SP6 SPATA18 SPON1 SPP1 SRPX STAC STEAP4 SULT1C2 SUSD2 SYN3 SYT1 SYT7 SYT8 TFAP2A TFF2 TGFB3 TGFBR3L TLE6 TLX2 TMEM151A TMEM252 TMEM72 TNFRSF6B TNFSF9 TNNI2 TNNT1 TRIB2 TRIM7 TRPV4 TRPV6 TSHZ2 TTC9B TYMP UCHL1 ULBP2 UNC80 UPK1A UPK2 UPK3A VENTX VSTM2L WNT9A ZBED2 ZBTB10 ZFHX4 ZG16 ZNF618 ZNF804A
